Paper: PMC8592211
Source: Rummagene, which extracts columns of genes from supplementary tables. Genes are given as human symbols even where the study used another organism, and not in the table's order.

Column: tpmd210348.nxml--Unnamed_0
Caption: **Table 2**  Environmental enteric dysfunction biomarkers at enrollmentLactulose:mannitol (L:M) test%L%ML:M excretion ratioL:M ratioFecal host mRNA transcripts*AQP9BIRC3CD53CDX1DECR1DEFA6HLA-DRAIFI30LYZMUC12PIK3AP1REG1AREG3AS100A8SELL
Genes (15): LYZ, CDX1, REG3A, DECR1, MUC12, AQP9, PIK3AP1, BIRC3, SELL, CD53, REG1A, IFI30, DEFA6, S100A8, HLA-DRA
